Source: Rummagene, which extracts columns of genes from supplementary tables. Genes are given as human symbols even where the study used another organism, and not in the table's order.

Genes (8): IL6, IL17A, IL13, IL9, TSLP, IL10, IL5, IL4
Column: pharmaceuticals-18-01021.nxml-Table_1-Cytokine

Paper: PMC12299070
